Paper: PMC9978507
Source: Rummagene, which extracts columns of genes from supplementary tables. Genes are given as human symbols even where the study used another organism, and not in the table's order.

Column: fendo-14-1124408.nxml--Class
Caption: and diversity in their effects and underlying mechanisms of adipose tissue thermogenesis regulation ( **Table 2**)  HDACs in adaptive thermogenesisHDAC1HDAC3HDAC3 suppresses brown adipocyte thermogenesis by interacting with PRDM16 directly.HDAC6HDAC9HDAC11HDAC11-mediated gravin-α demyristoylation drives β-ARs to lipid raft membrane microdomains, thus triggering PKA pathway activation and downstream thermogenic gene expression.SIRT1SIRT1 overexpression restored the beige differentiation ability by impairing p53/p21 pathway in adipose tissue mesenchymal stem cells from elderly donors.Moderate SIRT1 overexpression rescued inflammation induced thermogenesis deficiency in both primary brown adipocytes and mice brown adipose tissue.SIRT3SIRT3 expression is controlled by PGC-1α and this action is an essential component of PGC-1α induced brown adipocyte differentiation.SIRT3 inhibites mitochondrial calcium overload through reducing H3K27ac level on the Mcu promoter in an AMPK-dependent manner, thus preventing obesity or age related whitening of brown adipose tissueSIRT6SIRT6 absence in adipocytes impairs the thermogenesis ability as well as the p38 MAPK/ATF2 signaling of adipose tissue under intermittent fasting.
Genes (14): SIRT7, HDAC2, HDAC5, SIRT4, HDAC8, HDAC10, SIRT3, SIRT6, ST6GALNAC4, HDAC3, SIRT2, SIRT5, HDAC7, HDAC9

Column: fendo-14-1124408.nxml--HDAC_Subtype
Genes (8): HDAC11, HDAC6, SIRT6, SIRT3, HDAC3, HDAC9, HDAC1, SIRT1
